Paper: PMC12354868
Gene lists read by software from the paper's tables and supplementary files (Rummagene). Names were converted to human gene symbols, whatever the organism studied; row order is not kept.

Column: 41598_2025_Article_14464.nxml-Table_1-Entrez_Gene_Name
Genes (21): LHB COLEC12 KLK3 NUDT9 BTD NTM DEFB104A PUDP CCN5 MMP3 OBP2B MDGA2 CNTN1 DCC LRP4 CNTNAP2 PSAPL1 CGB3 FSHB CGA VSIG4

Column: 41598_2025_Article_14464.nxml-Table_2-Unnamed_2
Genes (17): PUDP CCN5 KLK3 NTM MMP3 CNTN1 NUDT9 BTD MDGA2 OBP2B VSIG4 CNTNAP2 PSAPL1 DEFB104A COLEC12 DCC LRP4
